Paper: PMC12125841
Source: Rummagene, which extracts columns of genes from supplementary tables. Genes are given as human symbols even where the study used another organism, and not in the table's order.

Column: 12958_2025_1389_MOESM8_ESM.docx-0-Gene
Genes (9): ACTA2, ACTB, CYP11A1, DCN, GDNF, INSL3, NR5A1, STAR, TSPO
